Paper: PMC13503945
Gene lists read by software from the paper's tables and supplementary files (Rummagene). Names were converted to human gene symbols, whatever the organism studied; row order is not kept.

Column: v1.xml-Table_1-Unnamed_0
Genes (10): ATP5PF F10 F11 F12 F2 F3 F5 F7 F8 F9

Column: v1.xml-Table_2-Unnamed_0
Genes (9): F10 F11 F12 F2 F3 F5 F7 F8 F9
